Paper: PMC10684778
Gene lists read by software from the paper's tables and supplementary files (Rummagene). Names were converted to human gene symbols, whatever the organism studied; row order is not kept.

Column: fimmu-14-1286700.nxml--TARGET
Caption: of data points and corresponding numbers indicate “presence” and “absence” of expression, respectively. See **Table 2**  RNA-sequencing based assessment of 20 suggested immune-oncological actionable targets (IOnc-advisor)nCD38CS1BCMAGPRC5DFCRH5BAFFRTACICD19CD20CD74CD22CD44CD1BCD25CD30CD37CD70CD79BMUC1NY-ESO1/2
Genes (16): CD19, CD1B, CD22, CD37, CD38, CD44, CD70, CD74, CD79B, FCRL5, GPRC5D, MUC1, TNFRSF13B, TNFRSF13C, TNFRSF17, TNFRSF8
